Paper: PMC11625786
Source: Rummagene, which extracts columns of genes from supplementary tables. Genes are given as human symbols even where the study used another organism, and not in the table's order.

Column: Table2.xlsx-immune_genes-Table_S2_1811_immune-related_genes_obtained_from_the_Tumor_Immune_Estimation_Resource_TIMER_database
Genes (1361): A2M ABCC4 ACKR1 ACKR3 ACO1 ACTA1 ACTG1 ACVR1B ACVR1C ACVR2A ACVR2B ACVRL1 ADA2 ADAR ADCYAP1R1 ADIPOQ ADIPOR1 ADIPOR2 ADM ADM2 ADRB1 ADRB2 ADRM1 AEN AGER AGRP AGT AGTR1 AGTR2 AHNAK AIMP1 AKT1 AKT2 AKT3 ALB AMBN AMELX AMH AMHR2 ANGPT1 ANGPT4 ANGPTL1 ANGPTL2 ANGPTL3 ANGPTL4 ANGPTL5 ANGPTL6 ANGPTL7 ANOS1 ANXA6 AP3B1 APLN APLNR APOBEC3A APOBEC3C APOBEC3F APOBEC3G APOBEC3H APOD APOH APOM AQP9 AR ARAF AREG ARG2 ARRB1 ARTN AVP AVPR1A AVPR1B AVPR2 AZGP1 AZU1 B2M BACH2 BCL10 BCL3 BDNF BECN1 BID BIRC5 BLNK BMP1 BMP10 BMP15 BMP2 BMP3 BMP4 BMP5 BMP6 BMP7 BMP8A BMP8B BMPR1A BMPR1B BMPR2 BPHL BPI BPIFA1 BPIFA2 BPIFA3 BPIFB1 BPIFB2 BPIFB3 BPIFB4 BPIFB6 BPIFC BRAF BRD8 BST2 BTC BTK C3 C3AR1 C5 C5AR1 C5AR2 C8G CACYBP CALCA CALCB CALCR CALCRL CALR CAMP CANX CARD11 CASP3 CAT CBL CBLB CBLC CCK CCL1 CCL11 CCL13 CCL14 CCL15 CCL16 CCL17 CCL18 CCL19 CCL2 CCL20 CCL21 CCL22 CCL23 CCL24 CCL25 CCL26 CCL27 CCL28 CCL3 CCL3L1 CCL3L3 CCL4 CCL4L1 CCL4L2 CCL5 CCL7 CCL8 CCN1 CCN2 CCR1 CCR10 CCR3 CCR4 CCR5 CCR6 CCR7 CCR8 CCR9 CCRL2 CD14 CD19 CD1A CD1B CD1C CD1D CD1E CD209 CD22 CD244 CD247 CD28 CD320 CD3D CD3E CD3G CD4 CD40 CD40LG CD48 CD70 CD72 CD74 CD79A CD79B CD81 CD86 CD8A CD8B CDC42 CDH1 CDK4 CDNF CELA1 CER1 CETP CGA CGB1 CGB2 CGB5 CGB7 CGB8 CHGA CHGB CHIT1 CHP2 CHUK CIITA CKLF CLCF1 CLDN4 CLEC11A CLEC4M CMA1 CMKLR1 CMTM1 CMTM2 CMTM3 CMTM4 CMTM5 CMTM6 CMTM7 CMTM8 CNTF CNTFR COLEC10 COLEC12 CORT CR2 CRABP1 CRABP2 CREB1 CRH CRHR1 CRHR2 CRIM1 CRIPTO CRIPTO3 CRLF1 CRLF2 CRLF3 CRP CSF1 CSF1R CSF2 CSF2RA CSF2RB CSF3 CSF3R CSH1 CSH2 CSHL1 CSK CSPG5 CSRP1 CST4 CTF1 CTLA4 CTSB CTSE CTSG CTSL CTSS CX3CL1 CX3CR1 CXCL1 CXCL10 CXCL11 CXCL12 CXCL13 CXCL14 CXCL16 CXCL17 CXCL2 CXCL3 CXCL5 CXCL6 CXCL8 CXCL9 CXCR2 CXCR3 CXCR4 CXCR5 CXCR6 CYBB CYLD CYSLTR1 CYSLTR2 DAXX DCD DCK DDX17 DEFA1 DEFA3 DEFA4 DEFA5 DEFA6 DEFB1 DEFB103A DEFB103B DEFB104A DEFB104B DEFB105A DEFB105B DEFB106A DEFB106B DEFB107A DEFB107B DEFB108B DEFB110 DEFB112 DEFB113 DEFB114 DEFB115 DEFB116 DEFB118 DEFB119 DEFB121 DEFB123 DEFB124 DEFB125 DEFB126 DEFB127 DEFB128 DEFB129 DEFB130A DEFB131A DEFB132 DEFB134 DEFB136 DEFB4B DES DHX58 DKK1 DLL4 DMBT1 DUOX1 DUOX2 EBI3 ECD ECPAS EDN1 EDN2 EDN3 EDNRA EDNRB EED EGF EGFR EIF2AK2 ELANE ELAVL1 ELN ENG EPGN EPO EPOR EPPIN ERAP1 ERAP2 EREG ESM1 ESR1 ESR2 ESRRA ESRRB ESRRG F2R F2RL1 FABP12 FABP2 FABP3 FABP4 FABP5 FABP6 FABP7 FABP9 FAM3B FAM3C FAM3D FAS FASLG FCER1G FCGR2B FCGR3A FCGR3B FCGRT FCN2 FGA FGF1 FGF10 FGF11 FGF12 FGF13 FGF14 FGF16 FGF17 FGF18 FGF19 FGF2 FGF20 FGF21 FGF22 FGF23 FGF3 FGF4 FGF5 FGF6 FGF7 FGF8 FGF9 FGFR1 FGFR2 FGFR3 FGFR4 FGFRL1 FGR FIGNL2 FLT1 FLT3 FLT3LG FLT4 FOS FPR1 FPR2 FSHB FSHR FURIN FYN GAL GALP GALR2 GALR3 GAST GBP2 GCG GCGR GDF1 GDF10 GDF11 GDF15 GDF2 GDF3 GDF5 GDF6 GDF7 GDF9 GDNF GFAP GH1 GH2 GHR GHRH GHRHR GHRL GHSR GIP GIPR GKN1 GLP1R GLP2R GMFB GMFG GNAI1 GNLY GNRH1 GNRH2 GNRHR GPER1 GPHA2 GPHB5 GPI GPR17 GPR32 GPR33 GRAP2 GRB2 GREM1 GREM2 GRK2 GRN GRP GSK3B GUCA2A GZMB HAMP HBEGF HCK HCST HDAC1 HDGF HDGFL3 HFE HGF HJV HLA-A HLA-B HLA-C HLA-DMA HLA-DMB HLA-DOA HLA-DOB HLA-DPA1 HLA-DPB1 HLA-DQA1 HLA-DQA2 HLA-DQB1 HLA-DRA HLA-DRB1 HLA-DRB3 HLA-DRB4 HLA-DRB5 HLA-E HLA-F HLA-G HMGB1 HMOX1 HNF4A HNF4G HRAS HRG HSP90AA1 HSP90AB1 HSPA1A HSPA1B HSPA1L HSPA2 HSPA4 HSPA5 HSPA6 HSPA8 HTN1 HTN3 HTR1A HTR3A HTR3B HTR3C HTR3D HTR3E IAPP ICAM1 ICAM2 ICOS IDO1 IFI30 IFIH1 IFITM1 IFNA1 IFNA10 IFNA13 IFNA14 IFNA16 IFNA17 IFNA2 IFNA21 IFNA4 IFNA5 IFNA6 IFNA7 IFNA8 IFNAR1 IFNAR2 IFNB1 IFNE IFNG IFNGR1 IFNGR2 IFNK IFNL1 IFNL2 IFNL3 IFNLR1 IFNW1 IGF1 IGF1R IGF2 IGF2R IGH IGK IGL IKBKB IKBKE IKBKG IL10 IL10RA IL10RB IL11 IL11RA IL12A IL12B IL12RB1 IL12RB2 IL13 IL13RA1 IL13RA2 IL15 IL15RA IL16 IL17A IL17B IL17C IL17D IL17F IL17RA IL17RB IL17RC IL17RD IL17RE IL18 IL18R1 IL18RAP IL19 IL1A IL1B IL1R1 IL1R2 IL1RAP IL1RN IL2 IL20 IL20RA IL20RB IL21 IL21R IL22 IL22RA1 IL22RA2 IL23A IL23R IL24 IL25 IL26 IL27 IL27RA IL2RA IL2RB IL2RG IL3 IL31 IL31RA IL32 IL33 IL33R IL34 IL36A IL36B IL36G IL36R IL36RN IL37 IL38 IL3RA IL4 IL4R IL5 IL5RA IL6 IL6R IL6ST IL7 IL7R IL9 IL9R ILK INHA INHBA INHBB INHBC INHBE INPP5D INS INS-IGF2 INSL3 INSL4 INSL5 INSL6 INSR IREB2 IRF1 IRF3 IRF5 IRF7 IRF9 ISG15 ISG20 ISG20L2 ITGAL ITGAV ITGB2 ITK JAG1 JAG2 JAK1 JAK2 JUN JUND KCNH2 KDR KIR2DL1 KIR2DL2 KIR2DL3 KIR2DL4 KIR2DL5A KIR2DS1 KIR2DS3 KIR2DS4 KIR2DS5 KIR3DL1 KIR3DL2 KIR3DL3 KITLG KL KLKB1 KLRC1 KLRC2 KLRC3 KLRC4 KLRD1 KLRK1 KNG1 KRAS LACRT LALBA LANCL1 LAT LBP LCK LCN1 LCN10 LCN12 LCN15 LCN2 LCN6 LCN8 LCN9 LCNL1 LCP2 LEAP2 LECT2 LEFTY1 LEFTY2 LEP LEPR LGMN LGR4 LGR5 LGR6 LHB LHCGR LIF LIFR LILRB3 LIMS1 LMBR1 LMBR1L LOC102723407 LOC102724971 LPA LRP1 LRSAM1 LTA LTB LTB4R LTB4R2 LTBP1 LTBP2 LTBP3 LTBP4 LTBR LTF LYN LYZ MALT1 MANF MAP2K1 MAP2K2 MAP3K14 MAP3K8 MAPK1 MAPK14 MAPK3 MAPK8 MAPT MARCO MASP1 MASP2 MAVS MBL2 MC1R MC2R MC3R MC4R MCHR1 MCHR2 MDK MET MIA MICA MICB MIF MLN MLNR MMP12 MMP9 MPL MPO MR1 MSR1 MSTN MTNR1A MTNR1B MUC4 MUC5AC MX1 MX2 MYDGF NAMPT NCK1 NCK2 NCOR2 NCR1 NCR2 NCR3 NDP NDRG1 NEDD4 NENF NEO1 NFAT5 NFATC1 NFATC2 NFATC3 NFATC4 NFKB1 NFKBIA NFKBIB NFKBIE NFKBIZ NFYA NFYB NFYC NGF NGFR NLRX1 NMB NMBR NOD1 NOD2 NODAL NOS1 NOS2 NOX1 NOX3 NOX4 NOX5 NPFF NPPA NPPB NPPC NPR1 NPR3 NPY NR0B1 NR0B2 NR1D1 NR1D2 NR1H2 NR1H3 NR1H4 NR1I2 NR1I3 NR2C1 NR2C2 NR2E1 NR2E3 NR2F1 NR2F2 NR2F6 NR3C1 NR3C2 NR4A1 NR4A2 NR4A3 NR5A1 NR5A2 NR6A1 NRAS NRG1 NRG2 NRG3 NRG4 NRP1 NRP2 NRTN NTF3 NTF4 NTS NUDT6 OAS1 OASL OBP2A OBP2B OGFR OGN OLR1 OPRD1 OPRK1 OPRL1 OPRM1 ORM1 ORM2 OSGIN1 OSM OSMR OSTN OXT OXTR PAEP PAK1 PAK2 PAK3 PAK4 PAK5 PAK6 PCSK1 PCSK2 PDCD1 PDF PDGFA PDGFB PDGFC PDGFD PDGFRA PDGFRB PDGFRL PDIA2 PDIA3 PDK1 PDYN PENK PF4 PF4V1 PGC PGF PGLYRP1 PGLYRP2 PGLYRP3 PGLYRP4 PGR PGRMC2 PI15 PI3 PIK3CA PIK3CB PIK3CD PIK3CG PIK3R1 PIK3R2 PIK3R3 PIK3R5 PLA2G2A PLAAT4 PLAU PLAUR PLCG1 PLCG2 PLSCR1 PLTP PLXNA1 PLXNA2 PLXNA3 PLXNA4 PLXNB1 PLXNB2 PLXNB3 PLXNC1 PLXND1 PMCH PML PMP2 PNOC POMC PPARA PPARD PPARG PPBP PPIA PPP3CA PPP3CB PPP3CC PPP3R1 PPP3R2 PPP4C PPY PRDX1 PRDX2 PRF1 PRKCA PRKCB PRKCG PRKCQ PRL PRLH PRLHR PRLR PROC PROCR PROK1 PROK2 PRTN3 PSMB8 PSMC1 PSMC2 PSMC3 PSMC4 PSMC5 PSMC6 PSMD1 PSMD10 PSMD11 PSMD13 PSMD14 PSMD2 PSMD3 PSMD4 PSMD5 PSMD6 PSMD7 PSMD8 PSME1 PSME2 PSME3 PSPN PTAFR PTGDR PTGDR2 PTGDS PTGER1 PTGER2 PTGER3 PTGER4 PTGFR PTGS2 PTH PTH1R PTH2 PTH2R PTHLH PTK2 PTK2B PTN PTPN11 PTPN6 PTPRC PTX3 PYY QRFP R3HDML RABEP1 RABEP2 RAC1 RAC2 RAC3 RAET1E RAET1G RAET1L RAF1 RARA RARB RARG RASGRP1 RASGRP3 RBP1 RBP2 RBP4 RBP5 RBP7 REG1A REG3G RELA RELB RETN RETNLB RFX5 RFXANK RFXAP RHOA RIGI RLN1 RLN2 RLN3 RNASE2 RNASE3 RNASE7 RNASEL ROBO1 ROBO2 ROBO3 RORA RORB RORC RSAD2 RXFP1 RXFP2 RXFP3 RXRA RXRB RXRG S100A1 S100A10 S100A11 S100A12 S100A13 S100A14 S100A16 S100A2 S100A3 S100A5 S100A6 S100A7 S100A7A S100A8 S100A9 S100B S100G S100P S100Z S1PR1 S1PR2 SAA1 SAA2 SBDS SCG2 SCGB3A1 SCT SCTR SDC1 SDC2 SDC3 SDC4 SECTM1 SEMA3A SEMA3B SEMA3C SEMA3D SEMA3E SEMA3F SEMA3G SEMA4A SEMA4B SEMA4C SEMA4D SEMA4F SEMA4G SEMA5A SEMA5B SEMA6A SEMA6B SEMA6C SEMA6D SEMA7A SEMG1 SEMG2 SERPINA3 SERPIND1 SFTPA1 SFTPA2 SFTPD SH2D1A SH2D1B SH3BP2 SHC1 SHC2 SHC3 SHC4 SKIC2 SLC10A2 SLC11A1 SLC22A17 SLC29A3 SLC40A1 SLIT1 SLIT2 SLPI SLURP1 SOCS1 SOCS3 SOD1 SORT1 SOS1 SOS2 SP1 SPAG11A SPAG11B SPINK5 SPP1 SRC SST SSTR1 SSTR2 SSTR5 STAB2 STAT1 STAT3 STC1 STC2 STING1 SYK SYTL1 TAC1 TACR1 TAFA1 TAFA2 TAFA3 TAFA4 TAFA5 TANK TAP1 TAP2 TAPBP TAPBPL TBK1 TCF7L2 TCHHL1 TEC TEK TFR2 TFRC TG TGFA TGFB1 TGFB2 TGFB3 TGFBR1 TGFBR2 TGFBR3 THBS1 THPO THRA THRB TIE1 TINAGL1 TK2 TKFC TLR1 TLR2 TLR3 TLR4 TLR7 TLR8 TMPRSS6 TMSB10 TMSB15A TMSB15B TMSB4X TMSB4Y TNC TNF TNFAIP3 TNFRSF10A TNFRSF10B TNFRSF10C TNFRSF10D TNFRSF11A TNFRSF11B TNFRSF12A TNFRSF13B TNFRSF13C TNFRSF14 TNFRSF17 TNFRSF18 TNFRSF19 TNFRSF1A TNFRSF1B TNFRSF21 TNFRSF25 TNFRSF4 TNFRSF6B TNFRSF8 TNFRSF9 TNFSF10 TNFSF11 TNFSF12 TNFSF13 TNFSF13B TNFSF14 TNFSF15 TNFSF18 TNFSF4 TNFSF8 TNFSF9 TOR2A TPM2 TPT1 TRAF3 TRH TRHR TRIM22 TRIM27 TRIM5 TRPC4AP TSHB TSHR TSLP TUBB3 TXK TXLNA TYK2 TYMP TYROBP UBR1 UBXN1 UCN UCN2 UCN3 ULBP1 ULBP2 ULBP3 UMODL1 UNC93B1 UTS2 UTS2B VAV1 VAV2 VAV3 VCAM1 VDR VEGFA VEGFB VEGFC VEGFD VGF VIM VIP VIPR1 VIPR2 VTN WFDC2 WFIKKN1 WNT5A XCL1 XCL2 XCR1 ZAP70 ZC3HAV1 ZC3HAV1L ZYX

Column: Table7.xlsx-差异基因-Table_S4_836_DEGs_obtained_from_differential_expression_analyses_between_the_two_immune_subtypes
Genes (832): ABI3 ACP5 ACRBP ACSL5 ACY3 ADA2 ADAM28 ADAM33 ADAMDEC1 ADAMTS18 ADAP1 ADAP2 ADGRE1 ADGRE2 ADGRG5 ADORA3 ADRA1D AGMO AHNAK2 AIF1 AIM2 AJAP1 AK4 AKNAD1 ALDH1A1 ALOX5 ALOX5AP AMIGO2 AMPH ANGPT4 ANGPTL7 ANK2 ANKRD1 ANKRD22 ANPEP AOAH APBB1IP APLNR APOBEC3A APOBEC3H APOBR APOC1 APOC2 APOE APOL1 APOL3 APOL6 AQP9 ARHGAP25 ARHGAP30 ARHGAP4 ARHGAP9 ARHGDIB ARHGDIG ARHGEF26 ARHGEF4 ARL11 ASCL2 ASGR2 ATP6V0D2 B2M BAALC BARX1 BATF BATF2 BCL2A1 BEND5 BICDL2 BIN2 BIRC3 BLK BLNK BMX BORCS6 BPI BST2 BTBD17 BTBD18 BTK BTLA C16orf54 C19orf38 C1QA C1QB C1QC C1QTNF7 C1S C1orf162 C2 C2CD4B C3 C3AR1 C5AR1 CA9 CACNA1B CACNA1G CACNA2D4 CACNG4 CALHM6 CARD11 CARD16 CASP1 CASP5 CASTOR2 CATSPER1 CBLN4 CCBE1 CCDC170 CCDC27 CCDC69 CCDC88B CCL13 CCL14 CCL18 CCL19 CCL2 CCL22 CCL23 CCL3 CCL4 CCL4L1 CCL5 CCL7 CCL8 CCR1 CCR2 CCR4 CCR5 CCR7 CCR8 CCRL2 CD14 CD163 CD163L1 CD177 CD180 CD2 CD200R1 CD209 CD22 CD244 CD247 CD27 CD274 CD28 CD300A CD300C CD300E CD300LB CD300LF CD33 CD37 CD38 CD3D CD3E CD3G CD4 CD40 CD40LG CD48 CD5 CD52 CD53 CD5L CD6 CD68 CD69 CD7 CD70 CD72 CD74 CD79A CD80 CD86 CD8A CD8B CD96 CDA CDCP1 CDH15 CDH23 CDKN2A CEACAM1 CEACAM21 CEACAM4 CEBPA CETP CFAP251 CFI CFP CHRDL1 CIITA CIMAP1B CLCNKB CLDN5 CLEC10A CLEC12A CLEC14A CLEC3B CLEC4A CLEC4E CLEC4G CLEC5A CLEC7A CLEC9A CMPK2 COCH COL2A1 COL9A1 COLGALT2 CORO1A CR1 CRHBP CRHR1 CRYBB1 CSDC2 CSF1 CSF1R CSF2RB CSF3R CST3 CSTA CTLA4 CTSS CTSW CX3CR1 CXCL1 CXCL10 CXCL11 CXCL12 CXCL13 CXCL16 CXCL2 CXCL3 CXCL6 CXCL9 CXCR3 CXCR6 CYBA CYBB CYP24A1 CYP2S1 CYSLTR2 CYTH4 CYTIP DAPP1 DBNDD1 DCAF12L2 DCSTAMP DEF6 DENND1C DHRS3 DMBX1 DMRTA1 DNASE1L3 DOCK2 DOCK8 DOK2 DOK3 DPEP2 EBI3 EDN2 EMB EMILIN3 EMX1 ENHO EOMES EPB41L3 EPSTI1 EPYC ESPN ESRP1 ETV7 EVI2B EYA4 F13A1 FABP4 FAM167B FASLG FBP1 FCAR FCER1G FCER2 FCGBP FCGR1A FCGR2A FCGR2B FCGR3A FCGR3B FCMR FCN1 FCRL3 FCRL6 FERMT3 FFAR2 FFAR4 FGD2 FGF11 FGF13 FGFBP2 FGL2 FLG FLNC FMNL1 FMO3 FOLH1 FOLR2 FOXE1 FOXJ1 FOXP3 FOXQ1 FPR1 FPR2 FPR3 FRG2C FUT7 FYB1 GAB3 GABRQ GAD1 GALR1 GAPT GATA3 GBP1 GBP4 GBP5 GCA GDNF GFAP GIMAP1 GIMAP2 GIMAP4 GIMAP5 GIMAP6 GIMAP7 GIMAP8 GJA4 GJA5 GMFG GNA15 GNGT2 GNLY GPBAR1 GPIHBP1 GPR141 GPR142 GPR156 GPR171 GPR174 GPR34 GPR55 GPR65 GPR82 GPR84 GPSM3 GRAP2 GRM4 GSDMA GTSF1 GYPC GZMA GZMB GZMH GZMK HAMP HAND2 HAVCR2 HCK HCLS1 HCST HK3 HLA-B HLA-DMA HLA-DMB HLA-DOA HLA-DPA1 HLA-DPB1 HLA-DQA1 HLA-DQA2 HLA-DQB1 HLA-DQB2 HLA-DRA HLA-DRB1 HLA-DRB5 HLA-E HLA-F HLF HMOX1 HORMAD1 HPGDS HS3ST1 HS6ST2 HSD11B1 HSH2D HSPB8 HTR6 ICAM3 ICOS IDO1 IFI27 IFI30 IFI35 IFI44L IFI6 IFIH1 IFIT1 IFIT2 IFIT3 IFITM1 IFITM3 IGFBP6 IGFBPL1 IGFLR1 IGLL5 IGSF21 IGSF6 IGSF9 IKZF1 IKZF3 IL10 IL10RA IL12RB1 IL15RA IL17RA IL18 IL1B IL1RN IL24 IL27 IL2RA IL2RB IL2RG IL32 IL33 IL4I1 IL6 IL7R INPP5D INSL3 IRF1 IRF5 IRF8 ISG15 ITGAD ITGAL ITGAM ITGAX ITGB2 ITM2A JAK3 JAML JCHAIN JPH1 KCNC1 KCNK13 KCNMB1 KCTD19 KIAA0408 KIF1A KIR2DL4 KLHDC7B KLK4 KLRB1 KLRC1 KLRD1 KMO KNDC1 KRT81 KYNU LAG3 LAIR1 LAIR2 LAMP3 LAPTM5 LAT2 LAX1 LCK LCP1 LCP2 LGALS3BP LGALS9 LGALS9B LILRA1 LILRA2 LILRA4 LILRA5 LILRA6 LILRB1 LILRB2 LILRB3 LILRB4 LILRB5 LMO2 LPAR3 LPAR5 LPAR6 LPXN LRRC25 LRRTM1 LST1 LTA LTB LY86 LY96 LYL1 LYZ MAGEC2 MAPK15 MARCO MBP MFAP4 MFNG MLKL MMP13 MNDA MPEG1 MPPED2 MRC1 MRO MS4A1 MS4A14 MS4A4A MS4A4E MS4A6A MS4A7 MSR1 MT3 MX1 MX2 MYEOV MYO1F MYO1G MZB1 NCF1 NCF2 NCF4 NCKAP1L NDP NELL1 NEURL3 NEUROG2 NFAM1 NFE2 NKG7 NKX2-4 NLRP2 NLRP3 NME8 NOD2 NPIPB15 NPL NR5A1 NRG3 NRROS NTN3 NTS NUGGC OAS1 OAS2 OASL OLR1 OR51E1 OSCAR OSM OSTN OTOA OTULINL P2RY10 P2RY13 P2RY6 PARP10 PARVG PATL2 PAX1 PCED1B PCSK9 PDCD1 PDE1B PDGFA PDK1 PF4 PIK3AP1 PIK3R5 PILRA PIPOX PKD2L1 PLA2G2D PLAAT3 PLAAT4 PLCB2 PLCG2 PLD4 PLEK PLEKHS1 PNCK POU2AF1 POU2F2 POU3F3 POU4F1 PPARG PPBP PPFIA4 PPM1E PRF1 PRKCB PRND PRPH PRRG4 PRRT4 PRSS35 PRUNE2 PSMB10 PSMB8 PSMB9 PSTPIP1 PTAFR PTK2B PTPN6 PTPN7 PTPRC PTPRE PTPRT PYCARD PYHIN1 RAB20 RAB37 RAC2 RAMP3 RARRES1 RASAL3 RASEF RASGRP4 RASSF4 RBM20 RBM47 RBP7 RCSD1 RENBP RGL3 RGS1 RGS18 RHOH RNASE1 RNASE2 RNASE6 ROPN1 ROPN1B RPRML RRAD RSAD2 RSPO2 RTP4 S100A3 S100A8 S100A9 S100B S100Z S1PR4 SAA1 SAMD3 SAMHD1 SAMSN1 SASH3 SCIMP SCML2 SCRG1 SCX SDS SDSL SECTM1 SELL SELPLG SEMA3D SERPINA1 SERPING1 SH2D1A SH2D1B SIGLEC1 SIGLEC10 SIGLEC11 SIGLEC12 SIGLEC14 SIGLEC15 SIGLEC7 SIGLEC8 SIGLEC9 SIRPB2 SIRPG SIT1 SLA SLA2 SLAMF1 SLAMF6 SLAMF7 SLAMF8 SLC11A1 SLC15A3 SLC25A20 SLC2A5 SLC37A2 SLC43A2 SLC45A2 SLC6A11 SLC6A3 SLC7A3 SLC7A7 SLC9A2 SLCO2B1 SLCO5A1 SNAP91 SNCB SNCG SNX20 SORL1 SOWAHA SOWAHD SOX17 SP140 SPI1 SPINT2 SPN SPOCK2 SQOR SRGN SRRM4 SSX1 ST14 STAB1 STAP1 STXBP2 SUCNR1 SULT4A1 SUSD2 SUSD3 SYNPR TAFA5 TAGAP TAP1 TASL TBC1D10C TBX21 TBX4 TBX5 TBXAS1 TCEAL2 TCIM TDRD1 TESPA1 TET1 TFEC TFF2 TFPI2 TGM2 THEMIS THEMIS2 TIFAB TIGIT TIMD4 TIMP4 TIPE2 TLR1 TLR10 TLR2 TLR4 TLR7 TLR8 TM4SF1 TMC8 TMEM121B TMEM150B TMEM156 TMEM176A TMEM176B TMEM229B TMEM273 TMEM52B TMIGD2 TMPRSS13 TMPRSS3 TMT1B TNF TNFRSF1B TNFRSF4 TNFSF10 TNFSF13B TNFSF14 TNFSF8 TNIP3 TNNI2 TRAF3IP3 TRAT1 TREM1 TREM2 TRIM22 TRIM29 TRIM9 TRPC4 TRPM2 TRPV2 TYMP TYROBP UBASH3A UBD UBE2L6 UCP2 UNC13D USH1C USH1G VAMP5 VAMP8 VAV1 VCAM1 VENTX VIPR2 VMO1 VNN2 VSIG4 VSIR WAS WDFY4 XCL2 XCR1 ZAP70 ZBED6 ZBP1 ZIC4 ZMYND15 ZNF385B ZNF683 ZNF711 ZNF831 ZSWIM5

Column: Table8.xlsx-string_interactions_short_48-Unnamed_7; Table8.xlsx-string_interactions_short_48-Unnamed_15
Genes (212): ANGPT4 APLNR APOBEC3A APOBEC3H AQP9 B2M BLNK BPI BST2 BTK C3 C3AR1 C5AR1 CARD11 CCL13 CCL14 CCL18 CCL19 CCL2 CCL22 CCL23 CCL3 CCL4 CCL4L2 CCL5 CCL7 CCL8 CCR1 CCR4 CCR5 CCR7 CCR8 CCRL2 CD14 CD209 CD22 CD244 CD247 CD28 CD3D CD3E CD3G CD4 CD40 CD40LG CD48 CD70 CD72 CD74 CD79A CD86 CD8A CD8B CETP CIITA CRHR1 CSF1 CSF1R CSF2RB CSF3R CTLA4 CTSS CX3CR1 CXCL1 CXCL10 CXCL11 CXCL12 CXCL13 CXCL16 CXCL2 CXCL3 CXCL6 CXCL9 CXCR3 CXCR6 CYBB CYSLTR2 EBI3 EDN2 FABP4 FASLG FCER1G FCGR2B FCGR3A FCGR3B FGF13 FPR1 FPR2 GDNF GFAP GMFG GNLY GRAP2 GZMB HAMP HCK HCST HLA-B HLA-DMA HLA-DMB HLA-DOA HLA-DPA1 HLA-DPB1 HLA-DQA1 HLA-DQA2 HLA-DQB1 HLA-DRA HLA-DRB1 HLA-DRB5 HLA-E HLA-F HMOX1 ICOS IDO1 IFI30 IFIH1 IFITM1 IL10 IL10RA IL12RB1 IL15RA IL17RA IL18 IL1B IL1RN IL24 IL27 IL2RA IL2RB IL2RG IL32 IL33 IL6 IL7R INPP5D INSL3 IRF1 IRF5 ISG15 ITGAL ITGB2 KIR2DL4 KLRC1 KLRD1 LCK LCP2 LILRB3 LTA LTB LYZ MARCO MSR1 MX1 MX2 NOD2 NR5A1 NRG3 NTS OAS1 OASL OLR1 OSM PDCD1 PDGFA PF4 PIK3R5 PLAAT4 PLCG2 PPARG PPBP PRF1 PRKCB PSMB8 PTAFR PTK2B PTPN6 PTPRC RAC2 RNASE2 RSAD2 S100A3 S100A8 S100A9 S100B S100Z SAA1 SH2D1A SH2D1B SLC11A1 TAFA5 TAP1 TLR1 TLR2 TLR4 TLR7 TLR8 TNF TNFRSF1B TNFRSF4 TNFSF10 TNFSF13B TNFSF14 TNFSF8 TRIM22 TYMP TYROBP VAV1 VCAM1 VIPR2 XCL2 XCR1 ZAP70

Column: Table9.xlsx-string_interactions_short_48-Table_S9_Top_10_in_network_string_interactions_short_tsv_ranked_by_MCC_method
Genes (10): CCL2 CCL5 CCR5 CCR7 CD4 CD8A IL10 IL1B IL6 TNF

Column: Table11.xlsx-Sheet1-Table_S11_Differential_expression_of_immune_checkpoint-related_genes_in_high-_and_low-risk_groups
Genes (47): ADORA2A BTLA BTNL2 CD160 CD200 CD200R1 CD244 CD27 CD274 CD276 CD28 CD40 CD40LG CD44 CD48 CD70 CD80 CD86 CTLA4 HAVCR2 HHLA2 ICOS ICOSLG IDO1 IDO2 KIR3DL1 LAG3 LAIR1 LGALS9 NRP1 PDCD1 PDCD1LG2 TIGIT TMIGD2 TNFRSF14 TNFRSF18 TNFRSF25 TNFRSF4 TNFRSF8 TNFRSF9 TNFSF14 TNFSF15 TNFSF18 TNFSF4 TNFSF9 VSIR VTCN1
